Paper: PMC12826489
Gene lists read by software from the paper's tables and supplementary files (Rummagene). Names were converted to human gene symbols, whatever the organism studied; row order is not kept.

Column: ppat.1013868.s002.docx-0-Target
Genes (8): CD274, CD28, CD38, CD4, CD69, CD86, CD8A, CTLA4
